Source: Rummagene, which extracts columns of genes from supplementary tables. Genes are given as human symbols even where the study used another organism, and not in the table's order.

Genes (5): CASP1 IL1B IL1R1 IL1RN NLRP1
Column: v1.xml-Table_2-Unnamed_0

Paper: PMC8848832
